Paper: PMC7150952
Gene lists read by software from the paper's tables and supplementary files (Rummagene). Names were converted to human gene symbols, whatever the organism studied; row order is not kept.

Column: toxins-12-00180.nxml--Gene
Caption: Premix Ex Taq™ (Takara, Dalian, China). The primers used for RT-PCR are shown in **Table 2**  Primer sequences of RT-PCR target genesSenseGAPDHIL6TNF-αCXCL2CXCL8IL12AIL1ACCL20CCL2CCL4IL15
Genes (10): CCL2 CCL20 CCL4 CXCL2 CXCL8 GAPDH IL12A IL15 IL1A IL6
